Paper: PMC13560419
Source: Rummagene, which extracts columns of genes from supplementary tables. Genes are given as human symbols even where the study used another organism, and not in the table's order.

Column: IANN_A_2721711_SM1823.xlsx-Table_S4-Unnamed_2
Genes (10): CRKL DMD GJA5 GJA8 PLP1 PMP22 RAB39B SH2B1 SOX3 STS
